Gene lists read by software from the paper's tables and supplementary files (Rummagene). Names were converted to human gene symbols, whatever the organism studied; row order is not kept.

Genes (76): ABI3BP ADAMDEC1 ADH1B AOC3 ARMC10 ATIC B3GNT7 BEX4 BMP2 CHGB CHRDL1 CNN1 CPM ECRG4 EDIL3 EMP1 ENC1 FAM107B FBLN1 FBXO32 FGL2 FHL1 GCG GEMIN6 GLIPR2 GPM6B GREM2 HACD4 IFITM2 IL1R2 LPAR1 MAF MAP3K20 MEST MET MSRB3 MYH11 MYL9 MYLK NIBAN1 NR3C1 NUP37 OGN OLFM1 PAFAH1B3 PAG1 PCDH7 PLCL2 PPM1H PRIMA1 PRKAR2B PTN PTP4A1 RBMS3 RNF125 ROR1 SCARA5 SLC4A4 SORD SOX4 SPARCL1 SPON1 SRPX SSBP1 SYNPO2 TGFBI THBS1 THRB TMEM237 TMEM97 TMTC1 TNS1 TXNIP WDR77 ZC3HAV1L ZEB2
Column: Table2.XLSX-Sheet1-ABCA8
Caption: Click here for additional data file

Genes (213): ACHE ADH1A ADH1B ADH1C ADRA1A ADRA1B ADRA1D ADRA2A ADRA2B ADRA2C ADRB1 ADRB2 AHR AHSA1 AKR1B1 AKR1C3 AKT1 ALB ALOX5 APOB AR ATP5F1B BCL2 BCL2L1 BIRC5 CA2 CACNA1S CASP3 CASP8 CASP9 CAT CAV1 CCNA2 CCNB1 CCND1 CD14 CD40LG CDK1 CDK2 CDKN1A CDKN2A CHEK1 CHEK2 CHRM1 CHRM2 CHRM3 CHRM4 CHRM5 CHRNA2 CHRNA7 CHUK COL1A1 COL3A1 CRP CTNNB1 CTRB1 CXCL10 CXCL11 CYP1A1 CYP1A2 CYP1B1 CYP2B6 DCAF5 DGAT2 DIO1 DPEP1 DRD1 DRD2 DRD4 DRD5 DUOX2 E2F2 EGF EGFR EIF6 ELK1 ERBB3 ESR1 ESR2 F10 F2 F3 F7 FASN FOS GABRA1 GABRA2 GABRA3 GABRA5 GABRA6 GJA1 GRIA2 GSK3B GSTM1 GSTM2 GSTP1 HAS2 HIF1A HK2 HMOX1 HSD3B1 HSD3B2 HSF1 HSP90AB1 HSPA5 HSPB1 HTR2A HTR2C HTR3A ICAM1 IFNG IGFBP3 IKBKB IL10 IL1A IL1B IL2 IL4 IL6 INSR IRF1 IRF3 JUN KCNH2 KCNMA1 KDR KLF7 LBP LTA4H MAOA MAOB MAP2 MAPK1 MAPK8 MET MMP10 MMP2 MMP3 MMP9 MPO MT-ND6 MTTP MYC NCF1 NCOA1 NCOA2 NFE2L2 NFKBIA NKX3-1 NOS3 NPEPPS NQO1 NR1I2 NR3C2 ODC1 OLR1 OPRM1 PARP1 PCOLCE PDE10A PDE3A PIK3CG PIM1 PLAT PLAU POR PPARA PPARD PPARG PPP3CA PRKACA PRKCA PRKCB PRSS1 PRSS3 PSMD3 PTEN PTGER3 PTGS1 PTGS2 PTPN1 PYGM RAF1 RASA1 RASSF1 RB1 RELA RUNX1T1 RUNX2 RXRA SCN5A SELE SERPINE1 SLC2A4 SLC6A3 SLC6A4 SOD1 SPP1 STAT1 SULT1E1 TGFB1 THBD TNF TOP1 TOP2A TP53 TRPV1 TRPV4 TXNRD1 TYR VCAM1 VEGFA XDH
Column: Table1.XLSX-Drug_Targets-ABCG2
Caption: Click here for additional data file

Genes (106): ACTB AKT1 APP AR ARRB2 ATF2 CAND1 CBL CCDC8 CDC5L CDK2 CDKN1A CLTC COPS5 COPS6 CREBBP CRK CTNNB1 CUL1 CUL3 CUL5 CUL7 EED EEF1A1 EGFR EP300 ESR1 EWSR1 EZH2 FBXO6 FLNA FN1 FUS GAPDH GRB2 GSK3B HDAC1 HDAC2 HNRNPA1 HNRNPU HSP90AA1 HSP90AB1 HSPA1A HSPA1B HSPA4 HSPA5 HSPA8 HSPB1 HSPD1 ILF3 ITGA4 JUN KAT5 KPNB1 LMNA MAPK1 MCM2 MDM2 MYC MYH9 NFKB1 NPM1 NR3C1 NTRK1 NUCLEOLIN PARP1 PIK3R1 PML PPP1CA PRKCA PRKDC PRKN PXN RACK1 RB1 RELA RNF2 RPA1 RPA2 SHC1 SIRT7 SMAD2 SMAD3 SMURF1 SNW1 SP1 SRC STAT3 STUB1 TP53 TRAF6 TRIM28 TUBB U2AF2 UBC UBE2I VCAM1 VHL XPO1 XRCC6 YBX1 YWHAB YWHAE YWHAG YWHAQ YWHAZ
Column: Table3.XLSX-Sheet1-ABL1
Caption: Click here for additional data file

Paper: PMC9607907
